Paper: PMC10966584
Gene lists read by software from the paper's tables and supplementary files (Rummagene). Names were converted to human gene symbols, whatever the organism studied; row order is not kept.

Column: mmc1.xlsx-Table_S2-Unnamed_0
Genes (7): C4A C5 C3 C2 C7 C9 C6
